Gene lists read by software from the paper's tables and supplementary files (Rummagene). Names were converted to human gene symbols, whatever the organism studied; row order is not kept.

Genes (14): HNF1A CD33 NCSTN CDC27 APP BACE1 ABCA7 SORL1 CLU TREM2 PSEN1 TTR PSEN2 SNCA
Column: nihms-2090461.nxml-Table_2-Gene_Code

Paper: PMC12276858
